Gene lists read by software from the paper's tables and supplementary files (Rummagene). Names were converted to human gene symbols, whatever the organism studied; row order is not kept.

Genes (10): OTX2 BMP4 AFP POU5F1 MYH6 FOXA2 PAX6 NEUROG2 SOX1 GAPDH
Column: DataSheet1.pdf-2-Unnamed_0

Paper: PMC12508576
